Source: Rummagene, which extracts columns of genes from supplementary tables. Genes are given as human symbols even where the study used another organism, and not in the table's order.

Genes (5): CTLA4 IL17A IL1B IL6 JAK1
Column: 11926_2020_Article_964.nxml--Target
Caption: synthetic DMARDs (tsDMARDS) that are currently in different stages of development in GCA (Table **3**)  Ongoing clinical trials on adjunctive therapies in giant cell arteritis listed on clinicaltrials.gov (accessed September 20, 2020)GM-CSFIL-1CTLA-4IL-6IL-17IL-12/23JAK1/2JAK1ETA/ETB

Paper: PMC7549425
